Paper: PMC6689976
Source: Rummagene, which extracts columns of genes from supplementary tables. Genes are given as human symbols even where the study used another organism, and not in the table's order.

Column: Table_8.xlsx-Table_S8-Table_S8_The_levels_of_circRNA_pools_generated_from_top-MCGs_in_QF
Caption: generated from particular top-MCGs (circRNA pools) in control and DM1 samples. As shown in **Table S8**  Click here for additional data file
Genes (14): ARHGAP10 ATP9B DMD FOCAD MNAT1 MYPN NEB OBSCN PICALM SENP6 TMEM245 TRDN TTN UBAP2

Column: Table_10.xlsx-Table_S10-Unnamed_2
Caption: “common” circRNAs and 42 (out of 59) top-MCGs-specific circRNA pools ( Figure 6 , **Table S10**)  Click here for additional data file
Genes (336): ABCD3 ABHD2 ACVR2A AFF1 AGTPBP1 AKAP9 ALPK2 ANK1 ANKRD12 ANO5 ARHGAP10 ARHGAP12 ARHGAP5 ARHGEF12 ARID1B ARID2 ART3 ASPH ASXL1 ATF7IP ATOSA ATP8A1 ATP9B ATXN2 ATXN7 BACH1 BARD1 BAZ2B BIRC6 BMPR2 BNC2 BPTF BRD10 BRWD1 BTBD7 C2CD5 CACNA2D1 CAMK2A CAMK2G CAMKMT CAMSAP2 CAP2 CBFA2T2 CCDC126 CCDC66 CCDC7 CCDC91 CCSER2 CDK13 CDK8 CDYL CEP112 CEP192 CFLAR CHD2 CHD9 CLASP1 CMYA5 CORO1C CPEB3 CPSF6 CRIM1 CRPPA CSNK1G3 CWC22 DAPK2 DBP DDI2 DEK DES DHX40 DIAPH1 DLG1 DMD DNAJC3 DYNC1H1 DYRK1A ECPAS EEFSEC EFR3A EGF EIF4E2 ELP3 ENGASE EPB41L5 EPHX2 ERBIN ESYT2 ETFA EXOC6B EXT2 FAM120A FAM13B FBXW7 FCHO2 FGFR1 FGGY FILIP1 FILIP1L FKBP3 FKBP8 FNDC3B FOCAD GAB1 GAPVD1 GAS2 GBE1 GPBP1 GRHPR GSE1 GUCY1A2 H2AZ2 HAGH HDAC9 HECTD1 HERC1 HIBADH HIPK3 ITGB6 KIF1B KLHL24 KLHL8 KPNA5 KY LCOR LMO7 LMTK2 LPAR1 LPXN LRRFIP2 MAN1A2 MAP3K1 MAP4K3 MAPK8 MARCHF6 MB MBNL1 MBOAT2 MCCC1 MCU MED13 MED13L MED27 MGA MIB1 MINDY3 MKLN1 MLH3 MORC3 MRPS35 MRRF MTMR10 MTUS1 MYBPC1 MYO9A MYOM1 MYOT MYPN N4BP2L2 NBEAL1 NCOA3 NCOR2 NDUFA10 NEB NEK1 NFATC3 NFIC NFIX NFX1 NIPBL NIPSNAP2 NNT NPEPPS NPHP1 NRIP1 NUP54 OBSCN OPTN ORC4 PAFAH1B2 PALLD PALMD PALS1 PARD3 PARD3B PCMTD1 PDE4DIP PDE8A PDLIM3 PHC3 PHF20 PHF21A PHIP PHKB PIAS2 PICALM PLEKHM3 PLPBP POLB PPP1R3A PPP6R2 PPP6R3 PRKD3 PROX1 PSEN1 PSMB1 PTK2 PTPRA QKI RABEP1 RALGAPA2 RANBP9 RAPGEF2 RARS1 RBFOX1 RBM23 RBM33 RBM39 RCL1 RELL1 RERE REV1 RHBDD1 RHOBTB3 RIC8B RILPL1 RPAP2 RYR1 SAFB2 SAMD4A SBDS SCAF11 SCAF8 SCLT1 SCMH1 SDF4 SEMA3C SENP6 SETD3 SFMBT1 SFMBT2 SHOC2 SIRT5 SLC16A10 SLC20A2 SLC38A1 SLC45A4 SLC8A3 SLCO5A1 SLTM SMAD4 SMAD5 SMARCA5 SMARCC1 SMC3 SMG1 SORBS1 SOS2 SP100 SPATA7 SPECC1 SRL SSH2 ST3GAL6 STAU2 STT3B STYXL1 SVIL TBC1D1 TCEANC TDRD3 TET2 TIMMDC1 TMEM245 TMEM38A TMEM38B TMTC1 TNIK TNS3 TOP1 TPM3 TRAPPC6B TRAPPC9 TRDN TRIM72 TTBK2 TTN TULP4 TUT4 UBA2 UBAP2 UBE2D2 UBE2G1 UBE2K UBE2R2 UBE3A UBQLN1 UBR5 UBXN7 UGP2 UIMC1 UNC45B URI1 USP13 USP25 USP28 USP53 UXS1 VAMP3 VAPB VDAC3 VPS13A VPS13C VPS8 VWA8 WDR20 XPO1 YAF2 YPEL2 YTHDF3 ZBTB44 ZC3H6 ZCCHC2 ZCCHC4 ZFAND6 ZFPM2 ZFX ZKSCAN1 ZMYM4 ZNF248 ZNF292 ZNF385D ZNF609 ZNF638 ZNF91 ZRANB1

Column: Table_6.xlsx-Table_S6-Unnamed_2
Caption: transcripts from which they are generated. The results of the analyses are shown in **Table S6**  Click here for additional data file
Genes (123): ACVR2A ALPK2 ANK1 ANKRD12 ARHGAP10 ARHGAP5 ARHGEF12 ARID2 ATXN7 BACH1 BARD1 BNC2 BPTF CAMSAP2 CAP2 CCDC7 CDYL CFLAR CLASP1 CLNS1A CMYA5 CORO1C CPSF6 CRIM1 DES DHX40 DYRK1A ELF2 EPB41L5 EXOC6B FAM13B FBXW7 FCHO2 FGGY FILIP1L FKBP3 FNDC3B GPBP1L1 GRHPR HDAC9 HIPK3 HYCC1 ITGB6 KDM1A KLHL24 KLHL8 KY LMO7 MAPK8 MARCHF6 MB MCU MED13L MGA MIB1 MRPS35 MYOT MYPN N4BP2L2 NDUFA10 NEB NIPSNAP2 NPHP1 NRDC ORC4 PARD3 PCMTD1 PHIP PLCD4 PRKD3 PSMB1 PTK2 PTPRA QKI RBM23 RBM33 RCL1 RELL1 REV1 RHOBTB3 RPAP2 RYR1 SAFB2 SCAF11 SCAF8 SCMH1 SEMA3C SENP6 SETD3 SLC12A2 SLC16A10 SLCO5A1 SMARCA5 SOS2 SPECC1 STAU2 TMEM38A TMEM38B TNIK TNXB TRDN UBAP2 UBE2G1 UBE3A UBQLN1 UBR5 UBXN7 UGP2 USP53 VAMP3 VCAN VPS13C XPO1 YPEL2 ZBTB44 ZCCHC2 ZFAND6 ZFX ZKSCAN1 ZMYM4 ZNF292 ZNF91 ZRANB1

Column: Table_1.xlsx-Table_S1-Table_S1_PCR_primers_used_in_the_study
Caption: the circular transcript and two for the linear transcript. Primer sequences are shown in **Table S1**  Click here for additional data file
Genes (23): ASXL1 CAMSAP1 CCDC134 FAM13B FBXW7 FGGY FOXK2 GPBP1L1 GRHPR HIPK3 MBNL1 MBOAT2 MIB1 NFATC3 PDCD11 PHC3 PIP5K1C PLPBP RCL1 RELL1 SCMH1 SHKBP1 ZKSCAN1

Column: Table_9.xlsx-Table_S9-Table_S9_The_levels_of_circRNA_pools_generated_from_top-MCGs_in_TA
Caption: top-MCGs (circRNA pools) in control and DM1 samples. As shown in Table S8 and **Table S9**  Click here for additional data file
Genes (59): ABCD3 AGTPBP1 AKAP9 ANO5 ARHGAP10 ARHGEF12 ATP8A1 ATP9B BARD1 BIRC6 BRWD1 CACNA2D1 CHD2 CRIM1 DLG1 DMD EGF ERBIN FGGY FOCAD GBE1 HECTD1 HERC1 KIF1B KLHL24 MAP4K3 MTUS1 MYBPC1 MYO9A MYOM1 MYPN N4BP2L2 NCOR2 NEB NEK1 PDE4DIP PHF20 PICALM PTK2 RABEP1 RALGAPA2 RERE RYR1 SENP6 SMARCC1 SOS2 SSH2 TMEM245 TRDN TTN TUT4 UBA2 UBAP2 USP13 USP25 VPS8 VWA8 XPO1 ZNF638

Column: Table_7.xlsx-Table_S7-Unnamed_2
Caption: they are generated. The results of the analyses are shown in Table S6 and **Table S7**  Click here for additional data file
Genes (311): ABHD2 ACVR2A AFF1 ALPK2 ANK1 ANKRD12 ANO5 ARHGAP10 ARHGAP12 ARHGAP5 ARHGEF12 ARID1B ARID2 ART3 ASPH ASXL1 ATF7IP ATOSA ATP9B ATXN2 ATXN7 BACH1 BARD1 BAZ2B BIRC6 BMPR2 BNC2 BPTF BRD10 BTBD7 C2CD5 CACNA2D1 CAMK2A CAMK2G CAMKMT CAMSAP2 CAP2 CBFA2T2 CCDC126 CCDC66 CCDC7 CCDC91 CCSER2 CDK13 CDK8 CDYL CEP112 CEP192 CFLAR CHD9 CLASP1 CMYA5 CORO1C CPEB3 CPSF6 CRIM1 CRPPA CSNK1G3 CWC22 DAPK2 DBP DDI2 DEK DES DHX40 DIAPH1 DLG1 DMD DNAJC3 DYNC1H1 DYRK1A ECPAS EEFSEC EFR3A EGF EIF4E2 ELP3 ENGASE EPB41L5 EPHX2 ESYT2 ETFA EXOC6B EXT2 FAM120A FAM13B FBXW7 FCHO2 FGFR1 FGGY FILIP1 FILIP1L FKBP3 FKBP8 FNDC3B GAB1 GAPVD1 GAS2 GPBP1 GRHPR GSE1 GUCY1A2 H2AZ2 HAGH HDAC9 HIBADH HIPK3 ITGB6 KLHL24 KLHL8 KPNA5 KY LCOR LMO7 LMTK2 LPAR1 LPXN LRRFIP2 MAN1A2 MAP3K1 MAPK8 MARCHF6 MB MBNL1 MBOAT2 MCCC1 MCU MED13 MED13L MED27 MGA MIB1 MINDY3 MKLN1 MLH3 MORC3 MRPS35 MRRF MTMR10 MTUS1 MYOT MYPN N4BP2L2 NBEAL1 NCOA3 NCOR2 NDUFA10 NEB NFATC3 NFIC NFIX NFX1 NIPBL NIPSNAP2 NNT NPEPPS NPHP1 NRIP1 NUP54 OBSCN OPTN ORC4 PAFAH1B2 PALLD PALMD PALS1 PARD3 PARD3B PCMTD1 PDE8A PDLIM3 PHC3 PHF21A PHIP PHKB PIAS2 PICALM PLEKHM3 PLPBP POLB PPP1R3A PPP6R2 PPP6R3 PRKD3 PROX1 PSEN1 PSMB1 PTK2 PTPRA QKI RANBP9 RAPGEF2 RARS1 RBFOX1 RBM23 RBM33 RBM39 RCL1 RELL1 RERE REV1 RHBDD1 RHOBTB3 RIC8B RILPL1 RPAP2 RYR1 SAFB2 SAMD4A SBDS SCAF11 SCAF8 SCLT1 SCMH1 SDF4 SEMA3C SENP6 SETD3 SFMBT1 SFMBT2 SHOC2 SIRT5 SLC16A10 SLC20A2 SLC38A1 SLC45A4 SLC8A3 SLCO5A1 SLTM SMAD4 SMAD5 SMARCA5 SMC3 SMG1 SORBS1 SOS2 SP100 SPATA7 SPECC1 SRL SSH2 ST3GAL6 STAU2 STT3B STYXL1 SVIL TBC1D1 TCEANC TDRD3 TET2 TIMMDC1 TMEM245 TMEM38A TMEM38B TMTC1 TNIK TNS3 TOP1 TPM3 TRAPPC6B TRAPPC9 TRDN TRIM72 TTBK2 TTN UBA2 UBAP2 UBE2D2 UBE2G1 UBE2K UBE2R2 UBE3A UBQLN1 UBR5 UBXN7 UGP2 UIMC1 UNC45B URI1 USP13 USP25 USP28 USP53 UXS1 VAMP3 VAPB VDAC3 VPS13A VPS13C VWA8 WDR20 XPO1 YAF2 YPEL2 YTHDF3 ZBTB44 ZC3H6 ZCCHC2 ZCCHC4 ZFAND6 ZFPM2 ZFX ZKSCAN1 ZMYM4 ZNF248 ZNF292 ZNF385D ZNF609 ZNF638 ZNF91 ZRANB1

Column: fgene-10-00649.nxml--Homing_gene
Caption: difference at the p-value level <0.05 in both QF and TA are shown in **Table 5**  CircRNAs differentially expressed in both QF and TA musclesp-valueCAMSAP2ZMYM4FGGYPARD3HIPK3NPHP1BARD1NDUFA10BACH1TNIKUBXN7PSMB1HDAC9SEMA3CZKSCAN1PCMTD1GRHPR
Genes (14): BACH1 BARD1 FGGY GRHPR HDAC9 NDUFA10 NPHP1 PARD3 PCMTD1 SEMA3C TNIK UBXN7 ZKSCAN1 ZMYM4
